Paper: PMC7523764
Gene lists read by software from the paper's tables and supplementary files (Rummagene). Names were converted to human gene symbols, whatever the organism studied; row order is not kept.

Column: medi-99-e22105-s001.xlsx-Sheet1-mRNA; medi-99-e22105-s001.xlsx-Sheet2-gene
Caption: Supplemental Digital Content
Genes (473): CDH1 SLC35F1 DNAH10 HS3ST3B1 COCH KCNIP1 KAT7 USP8 TCAF1 ATP5MG COL11A2 PNMA2 TMEM63C MTNAP1 PHF6 GTPBP8 PHAX ANAPC15 LRP4 SMIM19 C4orf33 INTS7 REL DNAJB5 CCDC178 ADAMTS12 CACHD1 GREB1L HSPA14 TMEM138 XPO5 BRWD1 PTGES3L TUBE1 TMEM52B PRPF39 MCM3 GOLGA8F MYCBPAP GJA1 CAVIN2 EIF3L ATL2 KLHL24 PGRMC2 ABRA SRSF7 TOP2B SIRPB2 DNM3 SPIRE2 ZFP62 VPS26C ASTN2 ETV3 FAM216B ZNF141 RFT1 CLDN15 RBM19 APC ACSL1 TMEM221 FCRL5 SRP19 VPS4B ANKRD54 EBAG9 SLC36A2 KLC4 TRPM1 PPP2R2D ARMC7 BTRC LRRC1 PMVK CHCHD5 CORO1C ZNF793 TNKS2 VPS13B NARF LPCAT3 CCDC169 TGFB2 B4GALT4 USP48 LDAF1 KLHL31 CRAT CEBPZOS ACSM2B TXNDC2 MARK3 H3-3B B3GLCT VTI1A APLF TPRG1 FOXA3 WNT9B C6orf132 LAMP1 F2RL2 HTR5A MAB21L3 TRNP1 CCL4L1 GLRB RNASE13 SLC18A2 SYT10 GAS7 CNGA3 CHCHD7 KIF23 PPP1R36 TRIM5 TCTN2 CIMAP1D ADGRE2 PEX2 RFX5 CYB5R5 GPI ZNF880 WBP2NL HACD3 CNKSR3 ACOT7 SIRPG IKBKB THNSL1 CHSY1 GOLGA6L9 NDUFA3 SESN3 VPS13A ITCH TMEM26 ARHGEF2 INSC SLC39A10 OBSL1 ZNF630 LGI1 ZNF558 KIF26B RNF149 CYP1A2 GABRA6 KLHL4 SAV1 CCDC163 LLPH NCAPG IMPA1 OAT CDKAL1 INO80C ZNF519 TRPC7 CGREF1 ADIPOQ EXOSC6 TERF2 PCDH9 ZNF708 ARL4A PTPRG FBXO17 SLC29A4 AGXT2 FAM167B PMF1 LIPI C7 PSIP1 C11orf58 ZNF254 SULT1E1 ZNF44 SUGT1 TAF1B PIK3R2 ZNF547 IRAK1 HPDL H3-3A TRIM10 LRRC75A SOX4 MIP ZNF518B MAGI1 PRKCSH WASHC4 MUC2 PARVG RAB21 ELOC EHD4 LACC1 KLHL42 ATP6V0D2 GOLGA8G CSGALNACT1 PLEKHA5 ZNF280D IPO7 C6orf141 FBXO44 MMD2 RYR3 UBXN4 SLC35A5 COA3 ZNF250 KIF12 SHTN1 LIN7B SERPINB9 TBC1D31 CCR4 FSD2 RASGEF1B MMD SP140L STARD13 PRICKLE3 IGSF5 PAGE5 FBXO32 DTX4 ADCYAP1R1 NRK UTP11 GFI1 ARPIN-AP3S2 GPD2 NRP1 SUSD5 USP38 CORO2B SLC35E3 PARP11 ZNF652 TPM4 CD160 PCDHB13 METTL21A TMEM260 ACKR2 PHACTR4 LYSMD4 PTDSS2 CXCL13 EIF1AX ZNF676 SAMSN1 TMLHE ARPC3 RPGRIP1L ZNF831 PRXL2C ZNF343 HOXB13 TXNDC16 GPR137C GSDMC APOL6 H2BC15 MAN2B2 WHR1 FUT4 NREP KCNJ9 STXBP5L LGALS16 RBAK ANKRD18B UBR2 ZPR1 SACK1A ATP6V1C2 CD63 ZNF571 DECR2 NEUROG3 CDC42BPG ATP5MGL GOLGA8B SIGLEC11 ERVMER34-1 VSIG8 RNASE2 UTP6 RALB SLC17A8 HCLS1 ZFP37 GYG2 ARRDC4 CCL16 IFIT5 CABLES1 ZNF490 SLITRK1 POU5F1B ATG4B TAF8 CREM LOXL4 ARCN1 MED7 PPP4R3A RAD51B CIMIP5 REM2 RMND5A ACSL6 TUBA1B FIBCD1 BBIP1 ZNF787 DGCR8 NME9 MDH1 GAN FAM217B STX18 BCAT1 AMER2 TINF2 ODAPH PNPO PLEKHA7 TMEM184C TLCD4-RWDD3 GDPD2 GYPA CLIC4 ANKS4B NXPE2 TUBA1C SGK1 HOXD13 PANK1 YLPM1 DGCR6 LETMD1 SALL2 RPP21 CDC73 MEFV MTHFR ZFYVE1 SERINC5 ANO1 FAM3C IFI30 PEX5 PAK6 DYNC1LI2 ZNF696 ZKSCAN8 LUZP1 ZNF432 CHRM3 BRK1 RPL15 PAQR4 INMT SNRNP35 ZNF536 RHBDD1 SERTAD1 TMEM145 TJAP1 FAM185A CUL4A CCDC149 EXOC4 SHANK2 POLR2G GPX6 SCAF4 RBM24 TNFRSF14 TTC22 POFUT4 NOTO MS4A10 GOLGA6L4 HOXC13 MPP1 DPH6 IMPACT RTL5 ANAPC16 SLC3A1 LEPROT TWF1 GOLGA8A KIAA1671 BAZ2A ANKDD1B RWDD3 SLC47A2 UST XK GJB7 MAPKAPK3 FHIP2B COMMD4 USP4 PRKG1 ZNF792 FOXC1 GSTM4 FOXP2 LASP1 METTL2B GAB3 THSD4 GABRB2 RPS6KA1 GDI1 HIC1 NDUFV3 ESRRG MDM2 ZNF774 FOXL2NB SLC25A33 DET1 SS18 TOP3A LYNX1 GRHL3 SCFD2 RASSF1 ACAD8 TACR1 KRT40 AIF1L PAPOLG HK1 ANGPT2 MFSD8 MAST3 HSDL2 FOXJ2 GPR39 TENM1 IL12RB1 TRANK1 PLAAT3 CDH16 SYNPO ARPC4 BEND6 CEP89 RNF175 GFRA4 SPACA9 SKA1 UNC119B BTN3A2 NSD3 S1PR1 FAP GDF5

Column: medi-99-e22105-s001.xlsx-Sheet1-Unnamed_2
Caption: Supplemental Digital Content
Genes (469): ZNF571 KCNIP1 NOTO ANGPT2 APC GABRB2 TPM4 RPGRIP1L PARVG NRP1 NME9 WASHC4 SLC35E3 GOLGA6L9 ACOT7 KIF26B KLHL42 GPX6 TERF2 DNAJB5 ANKS4B LACC1 SAMSN1 BTN3A2 PAQR4 ACAD8 IPO7 CLIC4 CHRM3 LGI1 SOX4 CUL4A LOXL4 ADCYAP1R1 STARD13 POU5F1B ZNF708 UBXN4 PTPRG TAF1B BRWD1 MYCBPAP ESRRG FBXO32 EHD4 PGRMC2 COMMD4 SGK1 TUBE1 VTI1A INSC CCDC149 METTL2B BRK1 CABLES1 THSD4 RBM19 SHTN1 EBAG9 LUZP1 MIP MCM3 F2RL2 ANAPC16 VPS13A ZNF831 SERINC5 NDUFA3 TRIM10 ITCH ZFP37 MARK3 UTP6 FBXO44 CDH1 FOXL2NB C4orf33 DGCR8 CGREF1 CCDC169 ELOC NSD3 LIN7B PRKG1 PMVK TBC1D31 TNFRSF14 SRSF7 RPL15 IMPACT HPDL RALB GOLGA8F FCRL5 UST PAGE5 SUGT1 STX18 FAM217B ZNF547 SS18 LASP1 AGXT2 CDH16 SLC35F1 H3-3B KRT40 FUT4 RFX5 ZFYVE1 YLPM1 CDKAL1 RTL5 FOXA3 ARPIN-AP3S2 CNGA3 LYSMD4 B4GALT4 SALL2 GDPD2 CEBPZOS TMEM145 ZFP62 UBR2 HOXC13 GOLGA8A REL TCTN2 CREM RAD51B CYP1A2 TGFB2 SLC36A2 RNASE2 TRNP1 CEP89 LPCAT3 ZNF792 PTDSS2 FBXO17 SLC29A4 VPS13B ARL4A MTHFR GABRA6 TLCD4-RWDD3 ODAPH MFSD8 C6orf141 RAB21 SLC18A2 PHAX NRK RYR3 KIAA1671 TOP3A TJAP1 RMND5A KLC4 DPH6 TCAF1 POLR2G GOLGA8G CCR4 MPP1 EXOC4 KLHL24 TRIM5 GAN BCAT1 ACSL6 ZNF536 RASGEF1B MDM2 AMER2 FAM185A AIF1L HOXB13 DYNC1LI2 MEFV CORO1C MTNAP1 HOXD13 GLRB NCAPG CLDN15 SNRNP35 FIBCD1 HS3ST3B1 TMEM63C SERTAD1 PPP4R3A LLPH FAM3C INO80C ANKDD1B ZNF250 PARP11 LDAF1 BBIP1 SP140L BEND6 FAM216B PEX2 ETV3 KAT7 GSDMC SLC39A10 PNPO PLAAT3 SLC17A8 TXNDC16 HACD3 MED7 GDI1 RFT1 TWF1 TMEM260 SUSD5 NARF LIPI ARPC3 SERPINB9 TPRG1 CXCL13 GYG2 PSIP1 ATP6V1C2 LAMP1 ZNF254 ADAMTS12 SLC47A2 MMD TRANK1 ARCN1 MARCHF10 EIF1AX GREB1L SYNPO ZNF558 GJA1 HTR5A CDC73 FOXJ2 TINF2 TMEM26 ZNF490 PHACTR4 PEX5 ACKR2 SKA1 PHF6 DGCR6 ARRDC4 GAS7 TACR1 XK KLHL4 C11orf58 HSPA14 CRAT LYNX1 PLEKHA5 THNSL1 DTX4 FSD2 PPP2R2D CHCHD5 ANKRD18B RPS6KA1 ZNF432 GFI1 MS4A10 CDC42BPG RHBDD1 INMT ZNF343 ACSM2B OAT FOXC1 RBAK CIMIP5 ZNF44 LEPROT ZKSCAN8 MAPKAPK3 GRHL3 INTS7 IMPA1 SRP19 LRP4 GOLGA8B HIC1 EIF3L SLC35A5 USP38 USP8 TUBA1B TMEM221 IGSF5 ZNF652 GPR137C ATP5MGL SAV1 TMLHE GJB7 ADIPOQ FAM167B FHIP2B TNKS2 ABRA BAZ2A CIMAP1D CD63 UTP11 VPS26C CD160 ZNF630 ZNF676 GTPBP8 RBM24 ZNF793 C7 PAPOLG APLF ATP5MG ARHGEF2 TTC22 LGALS16 B3GLCT S1PR1 TAF8 GPD2 NXPE2 SESN3 GFRA4 IFI30 IFIT5 MAST3 SCFD2 CHCHD7 LRRC75A HK1 SYT10 NEUROG3 EXOSC6 GOLGA6L4 WBP2NL RPP21 TXNDC2 MAGI1 FOXP2 ERVMER34-1 SULT1E1 ATL2 TUBA1C SIGLEC11 MAB21L3 SHANK2 MUC2 LRRC1 FAP SMIM19 ZNF880 ANO1 C6orf132 ZNF774 TMEM184C PRPF39 VSIG8 TMEM138 NREP SPIRE2 PANK1 POFUT4 ZNF280D GSTM4 RWDD3 DNM3 ZPR1 SLITRK1 MAN2B2 TOP2B CNKSR3 WNT9B ARPC4 SCAF4 PPP1R36 CYB5R5 SPACA9 PCDHB13 GPR39 PNMA2 PCDH9 IL12RB1 MMD2 ARMC7 CACHD1 CHSY1 TMEM52B ATG4B RNF149 OBSL1 RNASE13 TRPC7 STXBP5L ADGRE2 SACK1A REM2 PLEKHA7 KIF12 TENM1 ZNF519 HCLS1 H2BC15 GPI CCDC178 CSGALNACT1 DET1 ANAPC15 HSDL2 COA3 VPS4B APOL6 PRKCSH USP48 KIF23 TRPM1 SIRPB2 RNF175 UNC119B COL11A2 PRXL2C METTL21A ZNF787 KLHL31 ANKRD54 ZNF141 H3-3A NDUFV3 MDH1 XPO5 PMF1 IKBKB ATP6V0D2 SIRPG PTGES3L WHR1 GDF5 COCH GYPA GAB3 CAVIN2 BTRC ACSL1 ZNF696 DECR2 RASSF1 USP4 SLC3A1 CORO2B IRAK1 ASTN2 DNAH10 LETMD1 KCNJ9 ZNF518B PRICKLE3 SLC25A33

Column: medi-99-e22105-s001.xlsx-Sheet3-ABCC12
Caption: Supplemental Digital Content
Genes (213): LPIN3 TRIM5 MAN2B2 OR7D2 CDKAL1 ABCF1 PLCXD1 RBM48 EIF3H TMEM239 WDR12 ATP1B4 AXL PCF11 VPS26C MSMO1 SERPINB9 NUGGC ZNF793 FAM43B GSTM4 F2RL2 COL11A2 UPK1A SRP19 SLC25A34 PAQR4 ZNF432 KCNIP1 FIBCD1 TNS3 EXOSC6 CCR4 HMGA2 ZNF674 PRND FRMPD4 SNRNP35 ZNF630 TJAP1 PLA2G4E BST1 MRPL48 SUSD5 TRAPPC2 SGK1 LRRTM1 LPCAT3 HPCAL4 POU5F1B CIMIP5 RNASE13 ANAPC15 GLS TAF8 SUMF2 PIGZ PXDN NARF ODAPH PLEKHA7 CCDC163 TAPBP MDM2 WNT9B NUTM2G SLCO2A1 ZNF774 SPIRE2 PTGES3L TCTN2 KIF19 TOR4A TMEM145 TMEM63C CD164 RASGEF1B VPS35 PAPOLG MESD ZFP37 PRXL2C NOTO RALB UTP6 RPS29 SULT1E1 EPB41L4A MEFV METTL2B ZNF277 SP140L NUTM2B TTC22 USP4 SERTAD1 ALDH3B2 CAMLG BBIP1 NDUFV3 PCDHB11 UBXN2B NID1 KLK7 SPC24 PRKCSH EBAG9 TMEM53 C6orf141 PNMA2 TCEANC2 UTP11 MUCL3 MS4A10 DNMT1 CYB5R5 COMMD4 CYP1A2 FANCE SLC25A33 TMTC1 TMEM184C GNAT1 CLEC7A TTLL3 GDI1 CCL28 PTGIS FBXO44 RFT1 INO80C PRICKLE3 ANKS4B GMFG HOXA1 CCL16 ZNF528 PARVG ACKR2 GFRA4 ADAMTSL5 USP38 UTP20 MPIG6B ELOC APOA5 ATP6V0D2 POLA2 DRC8 TMEM52B ZC3HAV1 RAD51B ADRA1A ANKRD54 TMEM138 IMPA2 RBM19 GPI TAX1BP1 SLC29A4 MYO1D ZNF100 SLC36A2 LDAF1 IL12RB1 CDH1 FOXL2NB ZNF572 ZNF880 ZNF490 EIF3L BLOC1S3 CTRC GPR173 NUDT19 ZNF135 PLEKHA5 ABCC1 CEBPZOS VPS13B SKA1 PHACTR4 EOGT RAB21 SIGLEC11 ALKBH2 CD300LD LRRC47 ERVMER34-1 TIMM17B SIRPG CORO2B PLEKHA1 APOL6 RPL15 PNPO DTX4 PANK1 SPACA9 SLC3A1 TRAF3IP2 ZNF44 ADGRG3 SMC5 DECR2 ADIPOQ APOL1 JAK3 C16orf54 PEX2 NDUFA3 CA6 IGSF8

Column: medi-99-e22105-s001.xlsx-Sheet3-ENSG00000140798
Caption: Supplemental Digital Content
Genes (211): HPCAL4 APOA5 SLC3A1 FBXO44 SLC36A2 TMEM239 BST1 ZNF135 TAF8 RNASE13 USP4 CCL28 PRND CYP1A2 KCNIP1 EIF3L CD164 IMPA2 CORO2B NUTM2G GMFG WNT9B MRPL48 ANAPC15 PLEKHA1 FANCE MSMO1 LRRC47 C16orf54 SP140L NUDT19 ZNF630 MS4A10 FAM43B ZNF572 PRXL2C POLA2 LPCAT3 TMEM138 ZNF277 MDM2 SKA1 C6orf141 PLCXD1 ZNF432 PNMA2 MAN2B2 TOR4A FRMPD4 POU5F1B ZNF774 SGK1 SERTAD1 TTLL3 RPS29 NARF SPIRE2 GPR173 PAPOLG PARVG NOTO ACKR2 ZNF674 PTGIS TMEM63C ANKRD54 SLC25A34 CDH1 PCF11 RAB21 TRAPPC2 SMC5 TRAF3IP2 OR7D2 NUTM2B VPS13B TJAP1 KLK7 EPB41L4A SULT1E1 NDUFA3 IL12RB1 TTC22 HOXA1 PNPO SIRPG RAD51B CLEC7A ADRA1A COMMD4 COL11A2 VPS35 GLS SLC25A33 PAQR4 APOL6 SIGLEC11 MESD EBAG9 TMEM53 MEFV ANKS4B RFT1 DTX4 ERVMER34-1 PLA2G4E SERPINB9 ZC3HAV1 PXDN GPI GFRA4 ADGRG3 SUMF2 BBIP1 PLEKHA7 ATP1B4 LRRTM1 TMEM184C ZNF793 PIGZ NUGGC USP38 PEX2 ZFP37 IGSF8 RBM19 MYO1D ABCC1 CD300LD SLCO2A1 SPACA9 UTP20 TRIM5 PLEKHA5 GSTM4 CYB5R5 TMEM145 EIF3H ATP6V0D2 CIMIP5 F2RL2 CDKAL1 UPK1A FOXL2NB DRC8 ODAPH AXL ADIPOQ SPC24 ZNF44 ALKBH2 CEBPZOS KIF19 SRP19 LPIN3 RASGEF1B GDI1 TNS3 ABCF1 JAK3 GNAT1 ADAMTSL5 ZNF880 SUSD5 CCR4 DECR2 TIMM17B PANK1 CAMLG BLOC1S3 INO80C NID1 RBM48 TCTN2 RALB LDAF1 TMTC1 CTRC PRKCSH FIBCD1 PTGES3L SNRNP35 ELOC EOGT APOL1 UTP6 CA6 VPS26C PRICKLE3 TMEM52B RPL15 ZNF100 WDR12 NDUFV3 MUCL3 ZNF528 ALDH3B2 UBXN2B EXOSC6 DNMT1 HMGA2 TAX1BP1 TAPBP UTP11 PHACTR4 ZNF490 SLC29A4 PCDHB11 METTL2B TCEANC2 MPIG6B
